Gene lists read by software from the paper's tables and supplementary files (Rummagene). Names were converted to human gene symbols, whatever the organism studied; row order is not kept.

Genes (7): HSPA1B, HSPA1A, SNRPN, PTPRCAP, EEF1G, PABPN1, HNRNPH2
Column: 41467_2025_64035_MOESM1_ESM.pdf-0-Ciliated_cells

Genes (7): SNRPN, ATP6V0C, HSPA1B, CRIP1, EGLN2, TPSD1, MT1A
Column: 41467_2025_64035_MOESM1_ESM.pdf-0-EC_venous

Genes (6): SNRPN, HLA-DRB5, ATP13A3, EEF1G, ALDOA, ATP6V0C
Column: 41467_2025_64035_MOESM1_ESM.pdf-0-EC_capillary_general

Genes (8): FTL, EIF2AK4, TFRC, TXNRD1, ACSL4, GPX4, HMOX1, FTH1
Column: 41467_2025_64035_MOESM1_ESM.pdf-10-Unnamed_0

Genes (11): TXNRD1, FTH1, TFRC, ACSL4, FTL, ETS1, HMOX1, EFNB2, GPX4, EIF2AK4, NRP1
Column: 41467_2025_64035_MOESM1_ESM.pdf-28-Antibody

Genes (8): EIF2AK4, NRP1, KDR, HMOX1, PECAM1, MARCO, EFNB2, NR2F2
Column: 41467_2025_64035_MOESM1_ESM.pdf-29-Antibody

Paper: PMC12454641
